Gene lists read by software from the paper's tables and supplementary files (Rummagene). Names were converted to human gene symbols, whatever the organism studied; row order is not kept.

Genes (20): CR2, JUN, CD81, BLNK, AKT1, XYLT2, VAV1, CD72, CD19, BCL10, PRKCB, LYN, PLCG2, INPP5D, GRB2, GSK3B, IFITM1, SYK, CD22, BTK
Column: 1752-0509-4-121.nxml--Gene
Caption: necessarily true that all members of a significant clique are, individually, statistically significant. Table **3**  q-values from SAM analysis for each gene of the BCR pathwayCD22CD72SHP1SYKCD79LYNBTKBLNKVAVRACPLCG2CaNNFATGRB2SOSRaSGRP3RasRafMEK1/2ERKAP1PKCBBCL10IKKIKBNFKBFcgRIIBSHIPPI3KAKTGSK3BCD19CD21CD81LEU13

Paper: PMC2945950
